Gene lists read by software from the paper's tables and supplementary files (Rummagene). Names were converted to human gene symbols, whatever the organism studied; row order is not kept.

Genes (7): CD1D, KRT20, KRT27, KRT36, KRT4, KRT79, KRT9
Column: v1.xml-Table_1-Enzymes

Paper: PMC5548460
